Paper: PMC7301963
Gene lists read by software from the paper's tables and supplementary files (Rummagene). Names were converted to human gene symbols, whatever the organism studied; row order is not kept.

Column: Data_Sheet_1.docx-1-Gene; Data_Sheet_1.docx-2-Gene
Caption: associated with enhanced susceptibility to stroke in later life (Rich-Edwards et al., 1997; see **Supplementary Table S1**)  Click here for additional data file
Genes (197): DNMT1 ZFPM2 GADD45A CCND1 DTL PLAG1 TENT5C ATAD5 PHF19 LPAR1 MTHFR ONECUT1 LIMS1 YAP1 PML ACTL9 ADGRG6 FLT1 MIGA1 KREMEN1 MSI2 ZBTB38 UMODL1 INSR COMMD7 KLHL24 MYADML2 WT1 GCK NR2F2 PABPC4L PROX1 XRN1 ESR1 PMFBP1 TENT4B ARFGEF2 ABCC9 KCNJ8 CAPRIN2 SOCS5 FEZ2 NLRP11 EBF1 RPS6KA4 IGF1R COL27A1 TNS3 NMBR ME1 RIPPLY3 ZBTB46 HEATR5A ZNF783 TET2 PLCG1 ANK1 PTGR2 VGLL4 THEM5 IGF1 BCAR1 ACTBL2 ITPR2 HMGA1 CREB3L1 WNT3A MTNR1B MLXIPL HNF1A LMO1 USF3 SMAD3 MXI1 EPAS1 IGF2BP3 NOS3 TNFSF12-TNFSF13 PAPPA ZNF469 TCF7L2 KCNJ2 OR5B3 CSK SH2B3 KCNJ16 WNT4 KCNAB1 HAAO CELF2 SIRAL2 CENPW CDKAL1 ADCY5 JAG1 TCF15 ADRB1 DAB2 PTPN14 PDE5A PHACTR4 PSG7 RREB1 MRPS22 PAPPA2 CEBPA SLC38A1 GRB10 SOS2 CYP3A7-CYP3A51P STC2 ABCA3 CCND2 PTH1R GCLC L3MBTL3 FUT2 ZNF512B DCUN1D2 ATP8B1 CHMP4B ADM ACVR1C ADAM17 GLIS3 RAI1 PTPRJ DUSP1 PDE10A MAFB TSPAN14 RORA G6PC2 INS-IGF2 MSRB3 ENPP2 MED9 CDK6 IL6 PELO HMGA2 TRIB1 ASPSCR1 ZFHX4 LSM3 CRTC3 GPR20 JADE2 NLRP13 MLN IL1B PTPDC1 SLC45A4 PDE4B KL IGFBP3 HLA-C NRIP1 PIM1 FGD5 NKX6-3 UHRF1 TP53 CABLES1 SLC38A4 MAFF CNNM3 JARID2 LRIG1 PLCE1 INO80 APOLD1 PIM3 TBX15 SLC6A2 GPSM1 SLC25A37 WSB1 FCGR3A PIK3R1 ZFP36L2 PLEKHA1 SND1 PPT2 CRYAB KCNQ1 PSMD2 USH2A PDX1 MCPH1 ZNF628 KLHL29 ARHGAP21 STAT1 SKP2 ARAP3 SPRED1
